Paper: PMC6203152
Gene lists read by software from the paper's tables and supplementary files (Rummagene). Names were converted to human gene symbols, whatever the organism studied; row order is not kept.

Column: ijo-53-06-2423.nxml--Downregulated
Caption: PERK and IRE1 were determined by RT-qPCR analysis at 24 and 48 h intervals. **Table I**  Summary of upregulated/downregulated mRNAs following treatment of OSC2 cells with interferon γDSPPMMP20SERCA2bGRP78IRE1Bcl-2PCNA
Genes (6): PCNA, MMP20, HSPA5, DSPP, BCL2, ERN1
